Source: Rummagene, which extracts columns of genes from supplementary tables. Genes are given as human symbols even where the study used another organism, and not in the table's order.

Genes (19): ITGAV, MRPS16, SRM, IL27, TMEM43, PIH1D1, SHMT1, RAVER1, SPCS2, ZNF142, WNT16, TAP1, PEX10, KRTAP5-8, SUMO2, SAMM50, CBY1, FASN, AGMAT
Column: oncotarget-08-75254.nxml--Gene_2
Caption: 4B. Many genes have the co-expression relationship with MCAT, such as KRTAP5-8, SAMM50, IL27, WNT**1**  MCAT network associated genesPTPN1*STAT5A*KRTAP5-8SAMM50IL27WNT16ZNF142PIH1D1CBY1SRMPEX10FASNMRPS16ITGAVSHMT1SUMO2TAP1SPCS2TMEM43RAVER1AGMAT

Paper: PMC5650417
